Paper: PMC9989505
Source: Rummagene, which extracts columns of genes from supplementary tables. Genes are given as human symbols even where the study used another organism, and not in the table's order.

Column: NIHMS1872732-supplement-4.xlsx-Sheet1-Supplementary_Table_4_Identity_and_significance_of_rectal_transcript_expression_as_assessed_by_Nanostring
Caption: the effect of Vanc more broadly, we assessed the rectal immunological transcriptome by NanoString (**Table S4**)
Genes (764): MAP4K1, PLAU, IL17RA, PLA2G6, SMAD3, ABCF1, TARP, CCR10, TLR9, CLEC6A, CD164, PLA2G2A, IFNA2, RIGI, PLA2G4A, CAMP, BCL10, TIRAP, CXCL3, HDAC4, CFP, CD40LG, HPRT1, FCER1A, LILRB4, BATF, CD74, PDCD1LG2, TNFSF12, MRC1, CD40, CYSLTR1, PPBP, IL6, ITLN1, CCL26, IL21, IRF7, TREM2, HSH2D, C1R, PDGFRB, IL5RA, SYK, CHIT1, CD82, CX3CL1, TLR3, TSLP, MMP3, HSPB2, ITGA4, LILRA5, FADD, CD19, IRGM, SYT17, ITGAM, IL33R, CD1A, SELE, SHC1, CD1B, SLC2A1, ZEB1, TNFSF18, CD79B, IL12RB2, NT5E, CD34, SDHA, NFKBIZ, BCL2L11, ITGA2B, LTB4R2, MAP2K4, GNGT1, NFE2L2, TLR5, OXER1, ENTPD1, ETS1, FXYD2, KLRF2, IFI44, LCP2, AICDA, GZMM, MAPKAPK5, DEFB4A, SERPING1, KIR3DL3, RIPK1, SH2D1A, IKZF3, FLT3LG, ALOX5, C2, C8A, IRF3, CCL4, BID, MYL2, ALAS1, CYSLTR2, C4B, CXCR2, ICAM4, CEACAM8, OAS2, SLAMF1, RAG1, CSF1R, LTBR, FCER1G, PIK3C2G, ELP1, IL22RA2, TNFSF11, CIITA, TGFB2, KIT, MX1, IL33, CD28, NOS2, IL27, BAD, IL1RN, GZMA, CXCL5, MIF, HSD11B1, CD14, CD55, EOMES, CCL1, TNFSF4, ICAM1, CASP3, KIR3DS1, IFI16, MAP4K2, NCR1, CD38, IRF1, CD274, CD69, SIGIRR, CXCR6, AKT3, IFITM1, CXCL13, IFNA4, KLRD1, ARHGDIB, GZMB, KLRG1, JAK2, CSF3, ZNF205, IFNGR1, ITGB1, POU2F2, CD276, ITGAE, FCAR, TLR6, IKZF2, HLA-DMA, TNFAIP6, TRADD, TWIST2, NOTCH2, IFNAR1, C9, LTK, CTNNB1, STAT1, DEFB1, TLR1, APOE, KLRC1, BCAP31, MAPK8, ZAP70, TICAM1, CD209, FN1, IL2RA, DEFA1, PLAAT4, ATG7, NFKB2, PPP1R12B, TCF7, HLA-DOB, HLA-DQB1, AIRE, STAT2, ADA, GUSB, IRAK3, CEACAM1, CD3E, LIMK1, CCL7, TNFRSF18, KIR3DL1, TBX21, SMAD5, HMGB1, VCAM1, MUC1, NFIL3, MAP2K1, CTSS, GNAS, CD8A, CD3D, CR1, IL6R, ARG1, HLA-DPB1, IL13, IFNG, C1QA, LILRB1, CD1D, IL1A, NOTCH1, HDAC3, CFB, FYN, KCNJ2, RIPK2, CXCL1, HFE, MYD88, CXCL10, CD27, CCR4, RAC1, DPP4, CCL21, LTB4R, SOCS3, SIGLEC1, PRKCB, PTAFR, IL21R, F13A1, TRAF2, C5, TNFSF13B, TNFRSF17, C7, IFIH1, CD6, CDKN1A, TRAF5, PTGIR, IRF8, TRAF3, CD96, CCL20, IL12B, C8B, SELL, CD9, RTRAF, MEF2C, GTF3C1, IFIT2, OAS3, ICOS, CCL16, TNFSF8, KLRC3, CLEC5A, NFATC1, NCF4, NR3C1, SPP1, KLRF1, TNFSF13, IRAK1, CDC42, UBB, CD244, FKBP5, IL20, CD81, NLRP3, HLA-DPA1, CSF1, TNFSF10, CD70, CD80, FASLG, B3GAT1, BATF3, IFNL2, FCGR2B, CD247, RELA, PSMB5, MAFF, VSIR, MMP9, MCL1, TPSAB1, G6PD, AREG, TUBB, STAT6, SIRPA, NFATC4, TYK2, PDGFB, PRKCD, IL4R, PTGER4, TAP1, KLRK1, HLA-C, THBS1, CD207, GP1BB, FCGRT, CCR7, CDH5, GNLY, MALT1, ATG10, CMKLR1, ATG12, PSMB10, CD1C, CD47, AHR, CEBPB, NFATC3, CCR1, CCL5, FPR2, ITGAL, C4BPA, PRG2, POLR2A, IL16, CSF2RB, DOCK9, EIF2AK2, CFL1, TLR2, LY96, ATM, IL17F, UBE2L3, MAPK11, BTK, LILRB5, CCL19, PTGER2, MASP2, CCL3, NFKB1, EWSR1, PML, MX2, TNFRSF4, ILF3, IKBKG, ATG16L1, TBXA2R, DDX50, EGR1, CXCR1, CD24, CSF2, TGFBI, ICAM3, CASP10, FOS, SLAMF7, PSMB7, TIGIT, CFI, TNFRSF11A, CARD9, PECAM1, CRADD, GNAQ, LITAF, POLR1G, CCR6, TGFB1, S100A8, LTF, IRGC, RPS6KA5, LCK, JUN, HIF1A, PPARG, IFIT3, ANP32B, IL3, PRKCA, MBP, CCR8, NFATC2, PDCD1, CCL23, CXCR4, TFRC, IL11RA, TGFB3, CD7, CD59, PSMD7, GPR183, FUT5, ICAM5, IL1B, RAPGEF2, LILRA3, MBL2, NFKBIA, HRAS, IL17B, PTPN2, IDO2, CRP, IFIT1, IRAK2, CUL9, CHUK, LILRA1, TNFRSF13B, TRAF1, PLCB1, MAP3K9, CD36, TNFRSF8, CTSG, MAPK3, GZMK, FCGR2A, MAPK1, FOXP3, CD8B, ICOSLG, LAIR1, IL7, IRF4, JAK1, PTPRC, ITGA5, IL1RAP, MAPK14, ATG5, PRF1, CXCL11, CLEC7A, GATA3, PTK2, SELPLG, MEF2A, PSMB8, BST2, NOD1, CEACAM3, GZMH, SMPD3, ERCC3, CFH, ITGB2, IRAK4, IFNL3, CD58, S1PR1, IL10RB, CCND3, CD68, IDO1, RRAD, TRAF4, TNFRSF9, CCR5, HLA-DRA, CD1E, CD44, CYBB, BTLA, PTPN6, TYROBP, CTSC, MAP3K7, CCL17, IL13RA1, NOX1, CD99, C3AR1, LIF, CCR2, OASL, TLR4, HAMP, TNF, TNFRSF1B, IL10RA, CASP2, PLA2G2E, CCL11, IL36R, CEACAM6, IRF5, HLA-A, IL2, BCL6, LILRB3, MS4A2, IFNGR2, PTGS2, BIRC2, NCAM1, EBI3, ITGAX, CD163, CFD, RELB, TNFAIP3, KLRB1, PDGFA, ISG20, PSMB9, RNASEL, CCL13, TNFSF14, IL2RB, DAXX, TBK1, IL2RG, SMAD7, PDCD2, LAIR2, MAP3K1, HLA-DMB, MAFK, IL12RB1, TP53, HMGN1, IL7R, TAP2, MAVS, IL4, IL17A, LTA, CCL18, CD48, PAX5, ICAM2, XCL1, NUP107, ATF2, USP9Y, TGFBR1, CXCL9, ABL1, IFI35, FLT1, CISH, MEF2D, MAP3K5, CCL2, HSPB1, TLR7, TRIM39, MKNK1, FCGR1A, STAT5A, BCL3, IFNAR2, TRAF6, PSMC2, FEZ1, RHOA, MR1, IKBKE, CASP8, ROCK2, C6, IL10, ARG2, C8G, STAT5B, LILRA4, IL1R2, MASP1, LTB, CR2, IL18R1, EDNRB, TLR8, FAS, ALOX12, PIGR, TGFBR2, LAG3, NOD2, CXCL8, CCR3, HLA-DQA1, CD86, SMAD2, RAF1, CCL8, PPIA, SLAMF6, GRB2, IL1R1, MAP2K6, BCL2L1, LGALS3, CMA1, LILRA6, MARCO, KIR2DL4, C1QB, TAGAP, PTGS1, EGR2, KLRG2, IL5, ZBTB16, CD2, C1QBP, TBP, IL19, BCL2, HLA-B, CCRL2, ITGA6, S100A9, PTGDR2, IL6ST, C1S, CLU, ELK1, PRDM1, CD3G, IL12A, FOXJ1, PTGFR, VTN, CASP1, MAFG, MME, IL23A, CD5, MAP4K4, CD46, THY1, PTPN22, MS4A1, STAT3, CLEC4E, SKI, CD4, TAL1, RORC, DEFB103A, DUSP4, XCR1, TOLLIP, TNFRSF13C, ALOX15, TAPBP, TNFRSF14, MAF, EIF2A, IL11, GPI, TCF4, IL23R, LAMP3, CXCL12, PLAUR, BAX, IL22, STAT4, CSF3R, IL15, BLNK, B2M, C4A, HAVCR2, CD53, RUNX1, CCL15, PMCH, APP, SRC, SOCS1, IKZF1, KIR3DL2, DDIT3, IFNB1, IKBKB, ABCB1, JAK3, IL9, CCL22, HLA-DRB1, OAS1, STING1, MYC, OAZ1, CTLA4, ITLN2, HMGB2, NEFL, GFI1, LILRB2, CREB1, LILRA2, AGER, CD160, MAPKAPK2, LEF1, KLRC2, GNB1, CXCL2, CXCL6, MPPED1, PYCARD, IL18, C3, CD83, IFNL1, CX3CR1, RAG2, KEAP1, IL18RAP, GBP1, XBP1, IL26, REPS1, BORCS8, CLEC4A, MSR1, PTGER3, BLK, MAX, KNG1, PTGER1, CD22, IGF2R, CCL24, CD79A, TNFSF15, CXCR3
